Paper: PMC8223499
Source: Rummagene, which extracts columns of genes from supplementary tables. Genes are given as human symbols even where the study used another organism, and not in the table's order.

Column: mmc1.docx-0-Antigen
Genes (6): CD14, CD209, CD40, CD80, CD83, CD86
